Source: Rummagene, which extracts columns of genes from supplementary tables. Genes are given as human symbols even where the study used another organism, and not in the table's order.

Genes (14): TTC6, PRKCA, HSD3B1, ALDH1A2, GNB3, TXNDC11, NEDD4L, ACE, SCNN1G, AGTR1, ADD1, ADO, WNK1, NOS3
Column: CTS-18-e70302.nxml-TABLE_2-Gene

Genes (7): AGTR1, TTC6, NOS3, TXNDC11, ADD1, WNK1, ACE
Column: CTS-18-e70302.nxml-TABLE_3-Gene

Genes (6): NEDD4L, SCNN1G, NOS3, AGTR1, GNB3, ADO
Column: CTS-18-e70302.nxml-TABLE_4-Gene

Genes (16): GNB3, AGTR1, TXNDC11, RAD52, NEDD4L, SCNN1G, YEATS4, ADO, ALDH1A2, WNK1, TTC6, ADD1, PRKCA, HSD3B1, NOS3, ACE
Column: CTS-18-e70302-s001.docx-0-Table_S1_Candidate_gene_information_and_role_in_hydrochlorothiazide_action

Paper: PMC12274112
